Paper: PMC10953567
Source: Rummagene, which extracts columns of genes from supplementary tables. Genes are given as human symbols even where the study used another organism, and not in the table's order.

Column: ADVS-11-2305885-s003.xlsx-BvsA-Gene_name
Genes (296): ABCC4, ABCE1, ACAP2, ACLY, ADD1, AFF1, AHCTF1, AHNAK, AKAP11, ALS2, AMPD2, ANKLE2, AP3D1, ARAF, ARHGAP22, ARHGEF2, ARID1A, ASAP1, ATP2A3, ATRX, BAZ2A, BCKDHA, BCL11A, BCL2L13, BCLAF1, BIRC6, BOD1L1, BRD1, BRD3, BUD13, C1orf35, CAT, CBX6, CBX8, CCAR1, CCDC51, CCT8, CDC5L, CDK12, CEBPA, CENPC, CEP170, CEP192, CEP89, CETN2, CHAF1A, CHAF1B, CHAMP1, CHD4, CIC, CLASP2, CNOT3, COBLL1, COIL, COPE, CPSF7, CRNKL1, CTR9, DDX20, DDX21, DDX42, DDX54, DENR, DEPTOR, DGKZ, DIDO1, DISC1, DNMT1, DNPH1, DPM1, DSN1, DTX3L, EDC3, EDC4, EEF1A1, EHMT2, EIF2S2, EIF3A, EIF4B, ELOA, EPS15L1, ERO1A, FAM117B, FHOD1, FPR2, FYB1, GAPT, GAPVD1, GRAMD1A, GTF2F1, GTF2I, H3-3A, HADHA, HDGF, HDGFL2, HEMGN, HIRIP3, HMGB2, HMGN1, HNRNPA1, HNRNPA2B1, HNRNPD, HNRNPM, HNRNPUL1, HTATSF1, HUWE1, IMPDH2, INTS6, ITPR2, IWS1, JAK1, JARID2, JPT1, KDM3B, KHDRBS1, KIAA0930, KMT2A, LDHB, LENG8, LIN54, LMNA, LSM1, LUC7L2, MACF1, MAP1S, MAP3K1, MAPRE2, MARCKS, MARK3, MBD3, MCM3, MDC1, MECP2, MED1, MED12, MEN1, METTL16, MGA, MGMT, MLLT10, MORC2, MRE11, MSL1, MSN, MTCL1, MUS81, MYBBP1A, MYO18A, NCBP3, NCOA7, NDRG1, NELFE, NIPBL, NLN, NOL8, NOP56, NSD3, NUCKS1, PALM2AKAP2, PDCD4, PDHX, PLP2, PNISR, PNMA5, POC5, POLDIP3, POLE4, POLR2A, PPA2, PPHLN1, PPM1H, PPP2R5A, PPP4R3A, PRAM1, PRKRA, PROSER2, PRP4K, PRPF38B, PRPF40A, PRRC2B, PSIP1, PTPRJ, PWWP2A, PYM1, RAB27A, RAB44, RAP1A, RB1, RB1CC1, RBBP6, RBM14, RBM15, RBM15B, RBM26, RBM39, RBM5, RBMX, RBMXL1, RCC2, REPS1, RGS10, RGS14, RGS19, RIF1, RLF, RPL11, RPL21, RRBP1, RRP15, RRP8, RRP9, RSF1, SAP130, SASH1, SCAF11, SCARF1, SEPSECS, SETD2, SETD5, SF3A1, SF3B1, SGK3, SH3KBP1, SLTM, SMARCC1, SMG8, SNRK, SON, SP2, SPART, SPEN, SPNS1, SRCAP, SRPRA, SRRM1, SRRM2, SRSF10, SRSF3, SRSF6, SRSF7, SSRP1, STAG1, STOM, SUB1, SUCLA2, SUGP2, SUPT6H, SURF2, SYNRG, TADA2B, TAF15, TAF3, TASOR, TBC1D9B, TCEAL4, TCOF1, TEX2, TFAM, TFEB, THOC3, THOC5, THRAP3, TMOD3, TMPO, TMSB4X, TNRC18, TOP2B, TP53BP1, TPX2, TRA2A, TRAF3IP3, TRIM28, TSLIG2, TTC7A, TTC7B, UBR4, UIMC1, USP14, UTP14A, VAMP4, VPS11, VPS72, WDR44, WDR47, WIZ, WNK1, WRNIP1, XPC, YAF2, YTHDC1, ZC3H13, ZC3H15, ZC3H4, ZNF687, ZSCAN2, ZZEF1

Column: ADVS-11-2305885-s003.xlsx-DvsC-Gene_name
Genes (808): AATF, ABCE1, ABCF1, ABI1, ACBD5, ACIN1, ACTN1, ADD3, ADSL, AFF1, AGAP2, AGTPBP1, AHDC1, AHNAK, AIDA, AK2, AKAP11, AKAP13, AKAP17A, AKAP8, AKNA, ALKBH5, ALOX5AP, ALYREF, AMPD2, AMPD3, ANKHD1, ANKS1A, ANP32E, ANXA1, ANXA11, ANXA2, AP3D1, APC, API5, APOBR, ARFGAP1, ARGLU1, ARHGAP15, ARHGAP17, ARHGAP25, ARHGAP30, ARHGDIA, ARHGEF2, ARHGEF7, ARID1A, ARID2, ARID3A, ARID4A, ARID4B, ARK2N, ARNT, ARPC1B, ARPC5, ASAP1, ATAD3A, ATF7, ATP1A1, ATP8A1, ATRX, ATXN2, ATXN2L, AVEN, BABAM1, BAZ1A, BAZ1B, BCL11A, BCL2L13, BCLAF1, BCOR, BCORL1, BIN2, BOD1L1, BPTF, BRCA1, BTF3, BUD13, BZW1, C16orf54, C1orf35, CAAP1, CALM3, CAMK2G, CAMKK2, CAP1, CAT, CBX1, CBX3, CBX8, CCAR1, CCDC124, CCDC43, CCDC88B, CCDC9, CCT2, CD55, CD99, CDC37, CDC5L, CDCA5, CDK1, CDK11A, CDK11B, CDK12, CDK13, CDKN2AIP, CEBPD, CEBPZ, CENPC, CENPH, CENPT, CEP120, CEP128, CEP170, CEP89, CFL1, CHAMP1, CHD1, CHD2, CHD4, CHD8, CIZ1, CLASP1, CLASP2, CLK1, CLK3, CLPX, CLTA, CMTR1, CNDP2, CNN2, CNST, COG7, COIL, COPA, COPE, CORO1A, CORO7, CPSF6, CROCC, CSTF2, CTPS1, CUX1, CWC22, CXXC1, CYLD, DACH1, DBI, DCK, DCTPP1, DDX41, DDX46, DDX5, DEK, DENND4A, DENND4C, DGKZ, DHX16, DIAPH1, DMAP1, DNAJB1, DNAJC8, DNMT3A, DOCK10, DPF2, DPH2, DSN1, DTX3L, DYNC1LI1, EAF1, EEA1, EEF1A1, EFHD2, EHBP1, EHMT2, EIF2S2, EIF3A, EIF3C, EIF3G, EIF4B, EIF4G1, EIF5, EIF5B, EIF6, ELF1, ELMO1, ENSA, ENTR1, EP400, EPC1, EPS15, EPS15L1, ERBIN, ESF1, ESS2, ESYT1, ETV6, EVL, EXOC2, FAM120A, FCER1G, FKBP15, FLNA, FOXK1, FRYL, FSAF1, FUBP1, FUBP3, FZR1, G3BP1, G3BP2, GABARAPL2, GAK, GBF1, GIGYF1, GLYR1, GMIP, GMPS, GNB1, GOLGA4, GORASP2, GPAT3, GPATCH11, GPS1, GSE1, GSK3A, GTF3C1, H1-0, H1-10, HAUS7, HCLS1, HDAC2, HDGF, HDGFL2, HECTD4, HERC1, HGSNAT, HIRIP3, HLTF, HMGA1, HMGA2, HMGB1, HMGB2, HMGN1, HMGN3, HNRNPA0, HNRNPA1, HNRNPA2B1, HNRNPA3, HNRNPAB, HNRNPC, HNRNPD, HNRNPDL, HNRNPF, HNRNPH1, HNRNPH3, HNRNPM, HNRNPUL1, HNRNPUL2, HP1BP3, HSF1, HSP90AA1, HSPH1, HTATSF1, IFI16, IGF2R, IKZF1, ILF2, ILF3, IMPDH2, ING5, INPP5D, INPP5F, INPPL1, INTS1, INTS9, IQGAP2, IRAG2, ITPR2, ITPRID2, IWS1, JADE2, JPT1, JPT2, JUND, KANSL1, KAT5, KCMF1, KDM2B, KDM3A, KDM3B, KDM5A, KHDC4, KHDRBS1, KHSRP, KIAA0930, KIF1C, KIF22, KLC4, KMT2C, KMT2D, KNOP1, KPNA5, KTN1, LAMTOR1, LARP1, LARP4B, LAS1L, LASP1, LBR, LCK, LCP1, LCP2, LEO1, LIG3, LIMA1, LMNB1, LNPK, LPIN1, LRCH4, LRIF1, LRRC41, LRRFIP1, LSM14A, LUZP1, LYN, MACF1, MAP1A, MAP3K11, MAP3K20, MAP3K5, MAP3K7, MAP4, MAP4K4, MAP7, MAP7D1, MAPKBP1, MARCKSL1, MARF1, MARK2, MARK3, MAT2B, MATR3, MBD4, MCM2, MCM3, MCRS1, MDC1, MDH1, MECP2, MED1, MED12, MED13L, MED9, MEF2D, MEN1, METTL3, MFAP1, MGA, MIA3, MIER1, MKI67, MLF2, MNT, MOB1A, MORC2, MORC3, MPRIP, MSL1, MSL3, MSN, MTA3, MTDH, MTOR, MTRES1, MYCBP2, MYH9, MYL12A, MYO18A, MYO9B, MYSM1, NAA30, NAB2, NAP1L4, NASP, NBN, NCBP3, NCOA5, NCOA7, NCOR1, NDRG1, NFATC1, NFATC2, NFIC, NIBAN1, NIPBL, NISCH, NKAPD1, NKTR, NMNAT1, NOLC1, NONO, NOP56, NPM1, NR2C2, NR3C1, NRROS, NSF, NSFL1C, NSMCE3, NUCKS1, NUCLEOLIN, NUFIP2, NUMA1, NUP133, NUP153, NUP188, NUP210, NUP214, NUP35, NUP98, OFD1, OGFR, OPTN, ORAI1, OSBPL8, OXR1, P2RX4, PA2G4, PABIR1, PABPN1, PAK2, PALM2AKAP2, PARP10, PASK, PAXBP1, PBRM1, PBXIP1, PDAP1, PDCD4, PDCD5, PDIA6, PDLIM1, PDS5B, PDXDC1, PEBP1, PFDN4, PGAM1, PGRMC2, PHACTR2, PHF14, PHF2, PHF6, PHF8, PHIP, PHKG2, PI4K2A, PIEZO1, PIKFYVE, PLEC, PLEKHM2, PLEKHO1, PLEKHO2, PML, PNMA5, PNN, POLA2, POLD1, POLDIP3, POLR2A, POU2F1, PPAN, PPHLN1, PPIE, PPIG, PPM1G, PPME1, PPP1CA, PPP1CB, PPP1R10, PPP1R12A, PPP1R12C, PPP1R3D, PPP1R9B, PPP2CA, PPP3CB, PPP4R3A, PPP6R2, PQBP1, PRAM1, PREX1, PRKAR1A, PRKAR2A, PRKCA, PRKCD, PRKD2, PRKDC, PRPF3, PRPF38A, PRPF38B, PRPF40A, PRPF6, PRR12, PRRC2A, PRUNE1, PSIP1, PSMA6, PSMD11, PSMF1, PTPN1, PTPN12, PTPN6, PTPN7, PUM1, PUM2, PURB, PWP1, QKI, R3HDM1, RAB10, RAB11FIP1, RAB22A, RAB27A, RAB44, RAB7A, RACK1, RAD21, RAD23A, RAD23B, RALY, RAMAC, RAN, RANBP1, RANBP2, RANGAP1, RAP1A, RAP1GAP2, RAPGEF1, RB1, RBBP6, RBL2, RBM14, RBM15, RBM15B, RBM22, RBM25, RBM26, RBM8A, RBMX, RBMX2, RBPJ, RCC1, RCSD1, REPIN1, RETREG2, RETREG3, RFC1, RFX5, RGS14, RIC8A, RIF1, RIOK1, RIPK2, RIPOR2, RLF, RNF2, RNF213, RNF8, RNPS1, RPA2, RPL18, RPL21, RPL27A, RPL29, RPL3, RPL30, RPP25, RPRD2, RPS10, RPS16, RPS20, RPS25, RPS26, RPS3, RPS7, RRAGC, RRBP1, RREB1, RSBN1L, RSF1, RTF1, RTN4, RUFY1, RYBP, S100A9, S1PR4, SAXO6, SCAF4, SCAMP1, SCRIB, SCYL2, SDAD1, SEC16A, SEC23IP, SEC62, SENP7, SERPINB1, SETD1B, SETD2, SETX, SF3A3, SF3B1, SF3B2, SFMBT2, SFSWAP, SH3GL1, SH3KBP1, SHC1, SIGIRR, SIPA1L1, SKAP2, SLAIN2, SLC12A6, SLC12A7, SLC35A5, SLC4A1AP, SLK, SLTM, SLU7, SMARCA2, SMARCAD1, SMARCC1, SMARCD2, SMC1A, SMCHD1, SMG8, SMG9, SNAP23, SND1, SNRK, SNRPD2, SNX2, SNX6, SON, SP100, SP2, SPART, SPECC1L, SPEN, SPI1, SPINDOC, SPTA1, SQSTM1, SRBD1, SRCAP, SRGAP2, SRP19, SRRM1, SRRM2, SRRT, SRSF10, SRSF2, SRSF4, SRSF5, SRSF6, SRSF7, SSH3, SSR3, STAU2, STEAP3, STIM1, STK10, STK26, STK4, STMN1, STX7, SUGT1, SUN2, SVIL, SYNRG, SZT2, TACC3, TADA2B, TAF1, TAF15, TAF3, TAGLN2, TAOK1, TAOK2, TASOR, TBC1D10B, TBC1D10C, TBC1D22B, TBC1D2B, TBC1D5, TBC1D9B, TCEA1, TCEAL1, TCF12, TCF20, TCOF1, TCP1, TCP11L1, TES, TFAP4, TFIP11, THOC2, THRAP3, TKT, TLN1, TMC8, TMEM184C, TMEM201, TMF1, TMPO, TMSB4X, TMT1A, TMX4, TNRC6B, TOM1, TOMM22, TOMM34, TOP2A, TOP2B, TP53BP1, TPM3, TPR, TRA2A, TRA2B, TRIM25, TRIM28, TRIM56, TRIO, TRIP12, TRPS1, TSC2, TSC22D4, TUBB4B, UBAP2L, UBASH3B, UBTF, UBXN7, UNC13D, UPF3A, USE1, USP10, USP19, USP5, USP8, USP9X, UTP14A, VAMP3, VAMP8, VAPA, VAPB, VASP, VAV3, VCP, VIM, VPS18, VPS26B, VPS35, VPS51, VRK3, VTA1, WAC, WAPL, WASHC2A, WDR11, WDR37, WIPF1, WIZ, WNK1, WTAP, XIAP, XRCC1, YBX1, YJU2, YLPM1, YTHDC1, ZBTB16, ZBTB2, ZC3H11A, ZC3H13, ZC3H15, ZC3H18, ZC3H4, ZC3HAV1, ZC3HC1, ZCCHC8, ZDHHC2, ZEB2, ZFC3H1, ZFYVE26, ZHX2, ZKSCAN1, ZMYM3, ZMYND8, ZNF148, ZNF185, ZNF280D, ZNF512B, ZNF521, ZNF638, ZNF687, ZNF691, ZSCAN2, ZSWIM8
